Gene lists read by software from the paper's tables and supplementary files (Rummagene). Names were converted to human gene symbols, whatever the organism studied; row order is not kept.

Genes (5): AKT1 BCL2 HIF1A HSP90AA1 SRC
Column: jpr-17-1881.nxml-Table_4-Targets

Paper: PMC11129751
